Source: Rummagene, which extracts columns of genes from supplementary tables. Genes are given as human symbols even where the study used another organism, and not in the table's order.

Genes (1378): NFAT5 SIK1 PCDHGB7 ADRA2B JMY FAAH CDK4 TSHZ3 HSPB1 CABLES2 EIF2AK1 SFMBT1 BTK DNMT1 IGFBP3 NCOA3 NPEPPS SIK2 KMT5B CHUK PTPN6 PPP3CA PHLDA2 KCNH2 FUT3 PHC3 STK33 HSPB9 NEU3 NAT2 MSL2 BCLAF1 GSK3B SLC25A21 HASPIN PDGFRA KRAS SLITRK2 NEK11 HIPK2 MUC2 MAK AXIN1 CDC25A MX1 SCN7A E2F4 ESX1 MAPK7 RFFL MC5R PKN1 STK38L STK3 MUC1 CDK9 KRTAP4-3 FUT7 TFF3 CILK1 COQ8B LRP1B STK35 DKK4 MMP2 HNF1B DKK1 EPHB6 SRPK3 DLK1 PIK3CB DLST CTNND1 BIRC3 MAPKAPK5 CHRM1 CASP1 JAK1 MMP9 KDM4A MRM1 EDNRA PCDHA12 PCDHA8 MTOR ALPI CDK18 H3C3 ATAD3B LATS2 EPHA5 NRAS C4A CAMK2B PRKCQ SLC9A9 PIK3R1 MAP3K11 NRP1 TCHP DYRK2 OTUD5 SMYD2 IKBKB CDK5 RAB11B GOT1 TK1 BNIP3 PLA2G4C ALDH1A1 FADD EZR CHFR MCC CSNK2A1 VEGFA CCR4 NFATC4 MATK CDC25C TNK1 FZD4 MAOA PIK3CD IFNG TRPM6 MAPK1 GAST SLC38A1 BIRC2 MYO3A LSM2 NR1H4 FUT6 MUC6 AAK1 CCL20 MAP7 HPSE PTP4A3 AEBP2 TIMP1 CYP2C9 BMPR1B NOL3 STK16 GLS PAK2 PAK5 ZNF76 PCDHGB6 G3BP2 KDM7A CHEK1 CTAG2 ZNF148 CASR H4C4 CALCOCO1 MAP3K15 PLAU TCF7L2 RPS6KA2 GLI1 OPRD1 ZNF668 RASGRP1 COPRS TGFBR2 NEK9 FCGR3A VDR BDKRB2 PPP2R1B NODAL SCN10A S100A4 BMPR2 TGFA ITPK1 GRPR OBSCN CNR1 ACVR2B SIRT4 ERBB2 CDK2 TCF4 TLX2 NOX1 STK26 EPHB3 JAK2 TTN NEO1 PXN SHOC2 SLC22A1 AXL ING5 BRD2 GALNT17 MYLK2 CYP2C19 IL1B CNMD PIK3CA ST3GAL1 ALB CASP7 BRAF ESR2 NTRK1 PKMYT1 TTK HSDL1 LRP2 PIP5K1A KRT18 FCGR3B MAP3K4 CCDC106 CDK7 FGF19 KANSL2 SLC52A1 PIM1 NABP2 TP53 GPX2 HMGCR PRKDC RIPK2 ZNF408 KDM4E MAMLD1 EGFR PARP10 HHEX CYP27B1 ENDOG PCDHGA4 HECTD1 APC AFF2 BTG2 CLK1 SMARCAL1 PHF2 CCDC8 SLCO1B3 HUS1 MARK4 MYC ATXN1 CYP3A5 CCKAR CLK4 MAPK14 MC4R DNAJC9 AXIN2 TYMP LGALS3 OR2L13 PRKX CXCL8 STK24 RAC2 BCAR1 NLK HDAC1 KAT2A PERP ULK2 GUCA2A SPHK1 BCOR CRABP1 CYP3A4 SLC5A8 PRKCH HRH2 EPHB2 ADRA2C DRD4 CASP3 ACVRL1 VEGFC EIF4A2 FGF10 MERTK HTT ABCC2 NEUROG1 XIAP PRP4K WNT3A HIPK1 SMYD1 RBM10 STK10 TESK1 MYT1 ABL2 PRDM2 TOE1 CACNA1G MARK2 CDC123 SLC29A1 SYK SMAD4 APPL1 BMPR1A GNAS DUSP26 CYP2D6 PCDHA4 SOD1 USP29 PRKCD ATOH1 TP53INP1 SGK3 EPHA8 CCKBR ERBB4 MCL1 CYP1B1 SETD2 PTK6 CDX1 SLC22A7 RAF1 PRKACB C1R MUC5B CAMK4 GLA PRKG1 BMP2K NFATC1 CES1 NOS2 HBB SAT1 PLAUR IGFBP4 MAP2K1 IL33 POLI TIMM8B DRD2 IL12B SIRT2 RNF39 CTCFL PAGR1 ADRA1D CSF1R PIK3C2B MKNK2 PLA2G4B STK4 PCDHA1 PARP1 TRIM8 CYP1A1 KMT2A PBK RAP1GDS1 SNRK LMNA NR1I2 SMN1 GSTM1 TNIK PTK2B PCDHGA5 ACVR2A CDC7 PIGR LGR5 MAP4K3 HIPK4 RRP8 H3C12 TAF15 FAT4 CEACAM5 SI PGP FKBP14 PDE5A KRT8 HPGD GRP TMEM204 H3C8 GPA33 CASP2 BLK STK32A SYCP3 ERCC1 CHP2 HECW2 INSR RAC3 CDK13 ZMIZ2 SBK3 HCK ITGA2 MARCKSL1 MSH2 MAP2K7 NFE2L2 NEK7 REG4 ZBTB2 MAPK8IP1 CHEK2 PRKAA2 BRSK2 NEK4 PDK4 OPRM1 SCML4 ADORA3 EHMT2 SH2D2A MST1R PPARG H2AC13 SCN9A EVC2 L3MBTL1 PRKCA NEK3 MAP3K10 HSPA5 GPBP1 STK39 DKK2 BAD PSCA RASSF2 TACR1 DVL1 SIAH1 PRKG2 MLH1 PDGFC GRK4 DDIT3 VTN TLK2 FLT1 FER NTRK2 ROS1 ST6GAL1 FNTB MAP3K3 CHRM3 PKN2 MAPK8 FCGR1A USP1 NEK5 XRCC1 CEACAM6 PRKCB CRIPTO GBA1 SLC31A1 TOP1 ARID2 AMACR CSK CD44 CCND1 PCDHGA7 SOX4 CDK3 UGT1A1 HUNK TLK1 LIMK1 TSSK6 CDH1 NMT2 CDAN1 E2F1 PRKD1 MUC3A PLA2G2A PCBP1 RASGRP3 SYNE1 COQ8A CYP2A6 RABGAP1 MAP4K1 HTR6 EPHB4 SRPK2 PRMT7 FCGR2A DEPDC1 PTTG1IP CR2 BBC3 NQO2 SMAD2 MAP3K20 PDCD4 TCF21 ADRB1 MAP2K3 PLCG2 CDKN2A H2AC11 PROM1 RNF34 APEX1 CDC27 MAGEC2 CCR5 ITGB3 SLCO2B1 APC2 RAC1 HBZ DNAH8 PIM3 H3C7 MUC5AC KRTAP4-5 MAPKAPK3 WNT5A GRK5 IL13RA1 PCDHGA10 DLX5 MT2A APOB CHRM2 PRKCZ MYO1B GAK NOS3 TSSC4 STK17A FBXO42 PDK3 GMNN NCOA1 AVPR1A CHP1 MAGEA2B SLC47A1 PIK3R3 UMPS AURKA ZMIZ1 TNFRSF10B KDR DTX3L MARK1 LUC7L2 PTGS2 SPATA24 MMP26 ABCC5 CPEB1 PAK3 ATP7B MKRN1 GSTT2B UBE2NL BMX SUCO PRKAA1 FOSL1 VIP CTBP1 CAMK1 MT3 PLA2G4E TERT HGF MYLK3 PTAFR MAST1 MSH6 ABL1 CHRM5 USP42 ANG SASH1 ERBB3 PCDHA6 PLA2G4A FGF9 PCDHA11 TIMP2 C1QA RAD51B TP53AIP1 DMAC2L HDAC3 TBC1D31 CAMK1G ZAP70 CCNB1 STK25 KDM2B THAP7 TGFB3 TEC FGFR4 TEK TNF HRAS RARB CDKL5 ADRA2A CDK12 KRTAP5-5 SLC6A2 STK32B PASK CSMD3 H4C14 PIK3R5 JUN CES2 GLMN RIPK1 H3C1 TWNK THAP12 HSP90AB1 WEE2 EPHA7 C10orf90 DPP4 SPICE1 PIK3R2 CABLES1 OR10A7 KRTAP22-2 IRAK1 LRP8 IRAK3 FGFR1 LSM8 VMP1 MMP1 FN1 CAND2 AKT3 UCP2 H4C1 NPY2R ELP4 HSD17B10 SLC22A2 NASP BAX KRT20 HTR2A HTR3A RALGDS PRKCI SIK3 CYP2B6 LIMK2 VEGFD CSNK1G1 MIER3 HTR2C CXCR1 MARK3 EPHB1 FASLG CIT ASH1L CYP24A1 FRAS1 DMPK CAMK2A PDPK1 TSPAN10 CSNK1E TXK STK36 ZC3H13 SRC ATXN2 VIL1 CDK6 H4C2 LATS1 HIPK3 UGT1A6 RPS6KA6 BRCA2 SOD2 TCERG1 MDH1 ULK1 ULK3 KANSL1 MRTFB MAP3K12 KDM4D MRPS22 EPB42 BECN1 F2RL1 PCNA VEGFB STK11 CD70 CTNNB1 ELANE CSMD1 STAT3 HPGDS MELK ADRB3 KDM2A BCHE IFI6 PHF20L1 TSPYL4 ATF3 ETHE1 FES CDK11B PCDHGA3 GSTT1 HLTF CA9 LIFR PPARD MAP2K4 ATAD5 HSD17B3 DNAH5 PMP22 TCF7 MLH3 BRINP3 NEFH MAPK10 CCR2 MAP3K1 H3C2 GSK3A AKT1 MAPKAPK2 HLA-DRB1 TGFB1 MAP3K9 MPO MAP4K4 BRPF1 USF2 RHOA CDC42BPA IGFBP6 ZNF420 H3C6 TRIAP1 SBK1 MKX RABL6 SIRT1 TAOK3 CFLAR PRIM2 DAB2IP SELE RET MAP2K6 H4C9 UPP2 IGF1R H4C8 SDCCAG8 GLP1R HTR1A CDKL1 STK38 GGT1 ANKK1 SPRING1 ATP7A ITGA5 IRAG1 NTN4 ATM ACVR1B AKT2 MSH3 PCDHB16 TNFRSF10A H3C4 JAK3 AREG SP1 MACC1 HRH1 CDKN1A PYGO1 THPO APAF1 H2AX ZHX2 EIF2AK4 ABCA13 MAPK13 PAK1 GRK1 SHC2 PCDHGA1 IGFBP7 MAP3K6 PLK1 CTNNA1 MAPK15 FOS CDK1 PGF CSNK1G2 APBA1 FPGS FOXS1 VMO1 PLK2 TAOK2 ARID1A NUAK2 IGF1 MYLK ACHE HTR7 PCDHGA8 BPTF CAMKK1 SLC12A9 MBNL1 DAPK3 IRF5 SLC47A2 RB1 ZBTB7C RPL41 SGK2 DRAP1 PRDM9 H4C15 DDR1 CAMKK2 DCLK2 FCGR2B CYCS NQO1 LTK MAP9 MC3R HIC1 PCDHGB3 L3MBTL2 MYOF HSPB3 PRKCG ZEB1 EGF PTPN13 CYSLTR1 ZNF385A PCDHA2 CLK2 CSNK1A1L HIF1A MB EPHA2 PDCD5 SMYD3 NTRK3 ENPP7 UGT1A10 HBE1 CRTC1 TEP1 PHIP RGL1 MINK1 TNFRSF10D ESR1 KMT2E C4B_2 AFAP1 FAP INSRR CREBZF BRSK1 ECRG4 B2M DDR2 GRK7 FGFR2 ADORA1 H2AC15 GUSB GALE PRKRA NEDD4 H4C6 PERM1 TNK2 CBX8 ATP5F1B XPR1 SLC6A3 SRPK1 DMTF1 FZD7 ABCC4 DYRK3 AURKB AMER1 FZD9 EEF2K MAP4K5 GSTA2 MGMT OR2M4 PCDHA5 ACTB CDK8 MKNK1 EPHA4 CAV1 MMP7 FRK CDH2 TSSK1B CYP1A2 MAP3K5 PPAT ALK CDK15 XAF1 FASN IRAK4 SLC14A2 C1QB H3C10 FLT3 MAP2K5 ERN1 LURAP1L FEN1 NPY1R ADRM1 KANSL3 TRPS1 PLK3 NRXN1 OXSR1 TNFRSF10C NEK1 TFAP2C NEK2 NIM1K TNNI3K NAA16 PCDHGB4 PROCR ODC1 ADORA2A DAPK1 RIPK4 PTK2 ABCC1 TAOK1 PDGFRB CLK3 CAMK2D CLDN1 PRPF4 CTSG IGF2 EDNRB H4C16 PI4KB CCL2 SRMS PAK4 CPXCR1 H2AC16 PPARA MAGEA2 COL18A1 EPHA1 GSTP1 CASP9 RPS6KA5 PPP3R2 NTN1 NT5C2 FGR FURIN CDX2 RALGAPB SLC22A3 ZBTB10 NEK6 MUSK EGR1 FOXC1 IKBKE C1GALT1 PIM2 NACA RIOK2 CUL9 CCNA2 SARS2 PIK3C2G JMJD4 GDF15 DEK GAA CHRDL1 FZD3 NFATC2 DRD3 CDC42BPB CDKL3 HECTD3 PIANP COX6B2 SERPINB5 CYP2W1 SLC14A1 PMS1 H3C11 SGK1 ITGB1 KIF2B H4C13 UBR7 CCSAP PMS2 CDC42 TOP1MT PLK4 BANP FOXF2 HTR5A HACD1 NPAP1 BRCA1 PIP4K2B DCLK3 ECE2 ACOT4 SP3 STK32C CSNK1D CREG1 CHRM4 IGFBP2 CYP2C8 KRT19 CBX6 SETD7 SIRT7 PRKACA SH3BGRL3 MRC1 GUCA2B CCDC160 PCDHA10 HTR2B FOXO3 USP16 RPS6KA3 AGTR2 ABCG2 H4C3 ERICH6B DYRK1B CDK16 UPRT EPB41L4B PIP5K1C MAP2K2 DDX53 DIABLO APBA2 H4C11 ATP6V0D2 PHKG2 CDKL2 CYP3A7 SLC6A4 ANXA5 LGALS3BP COL15A1 MAP4K2 CAMK1D LYN CSNK2A2 RPS19BP1 MAPK11 NEB IL23R DYRK1A ARAF CA2 OPRK1 RNF38 VTI1A TACR2 MMRN2 SAMM50 C4B MBD4 CSNK1A1 NME1 SULF1 DLX6 ADRB2 ATP5IF1 SMN2 KRT9 MEN1 FGF18 DSTYK GPC6 RUNX3 KLF4 TNFSF10 MAPK4 MAP3K13 MAP3K7 MET ANO4 SOX9 LCK PLA2G4F UCP3 GRIK3 PLA2G4D PIMREG HTR1F SPHK2 PPP3CC VIPR1 CSNK1G3 NFKBIA NFATC3 XCR1 HBM HBG2 FKBP3 APTX ARNT MAP3K19 HBG1 PHF20 PPP3CB EPHX2 CNBD1 EPHA3 RECQL4 PLOD3 RPS6KA4 LRRK2 STATH TGFB2 MAPK9 MSL3 MYLK4 CPT1B ATP5F1E ABCB1 SCRT1 HTR1B EPCAM AMER3 AMER2 F2 PRKCE MAGED2 CASP10 TYK2 TP53I3 PADI4 PRKD2 TBXAS1 ELP5 CDK19 PTPRC VRK2 MYO3B PCDHGA6 ITK TDRD12 CRB2 PPP3R1 TIE1 SMAD3 MAP3K2 CXCR2 CEACAM8 HDAC2 H4C5 POLK SNCA C1QC TSHR DMD EID1 DPYD TSSK2 GRB10 MTHFR LEF1 TBP GSTT2 PIP4K2C ST3GAL4 MDM2 PCDHGA2 DAND5 IL2 CTNNBIP1 CAGE1 BCL2 OTUD7A CDH3 NTSR1 CDK14 NR3C1 DYRK4 NUDT16L1 MT1A MAPK3 PDK2 CASP8 SOCS1 PHKG1 PCDHGA9 CYP2E1 PYCR3 PAX8 PIK3CG NUAK1 MAPK6 IDH2 MS4A12 TMPRSS11A TRIM23 CBX1 HTR1E TYMS MUTYH SMR3B RYR2 DHCR24 DLX3 DCC NRP2 KAT6A STK17B FLT4 ROCK2 AURKC BAK1 DNMT3B TLX3 PCDHA9 FYN MAPT GUCY2C TBK1 TMEM8B DRD1 PCDHA7 FBXW7 HEXIM1 ELP6 GALT YTHDC2 S100P YES1 TCF7L1 SIGMAR1 ROCK1 IDH1 UGT1A9 CEACAM7 OBSL1 PTGS1 TRAF3 CDK11A ANKRD2 FCGR2C TYRO3 MAOB ACVR1 KIT KRABD1 PCDHA3 CDK17 PKD2 PTPN12 RIOK3 OTOL1 NTS FOXC2 FGFR3 TGFBR1 EP300 C1S SLCO1B1 RPS6KB1 BIRC5 MUC17 DAPK2 TNKS2 EPHA6 PCDHGB2 CASK GADD45A CDC42BPG SERPINE2 COLGALT1 SIRT3 EIF2AK2 PRKD3 CALCR CAMK2G ELF3 PCDHGB1 CDA RIOK1 H4C12 SUPT4H1 KRT7 OR2W3 ABCC3 RPS6KA1 UPP1 MUC16 WEE1 DCLK1 MPHOSPH8 ZNF208 CEACAM1 CDKN1B DHFR SLK PLCG1 PAK6 PTEN MAPK12
Column: oncotarget-09-9043-s006.xlsx-Combined_gene_list-HUGO_symbol_s
Caption: selected a panel of gene candidates based on literature reviews and publicly available databases (**Supplementary Table 3**)

Genes (1395): ZEB2 PDCD1LG2 NUTM2B PCDHB16 MDN1 KRTAP4-3 PCDHGA2 HMCN1 AFF1 VAV1 PCDHGA4 CEP63 PHF6 CACNA1B TLR4 DDX5 PIERCE2 FUS PKD1L1 DUX4 DSCAML1 LCT PCLO ANO4 ZNF528 LAMA4 FCGBP SMAD2 WWTR1 VPS13B MADD SGPP2 PRR4 TRIM5 EPHB6 SH2B3 GRIK4 GPRIN2 CCND1 RAP1GDS1 TENM1 ABI1 SYNE2 MAP3K7 SCN2A MUC2 PMS2 POU2AF1 CCNB1IP1 SRSF3 TMCC3 KDM5C FANCA TAS2R10 RIMBP2 CROCC NT5C2 BCL11B SYCP1 TAL1 COL6A5 CHCHD7 TRIP12 SSX4B OR10G9 SMC1A HDC PRKAR1B PCDHB5 CACNA1E MUC6 CMAS B4GALT3 OR10A6 OR6T1 PLCL1 TTL PKD1 SMARCB1 TCF12 ADCY8 P2RY8 UGT1A7 SMAD3 EPS15 MECOM OBSCN ATXN1 LURAP1L REL NTSR2 DNMT3A TAF1 PRX OR5F1 TSHZ3 FHIT B2M ARID5B CABLES1 DIPK1C OPRM1 E2F1 UNC80 PER1 MIER3 PCDHB8 PARP1 MMP14 HECW1 NALCN RIMS2 RNF150 BOD1L1 MTMR3 CYLD HYDIN HOXD13 OR52E4 OR2M4 FASN MAP3K1 TIAM1 GRM1 CNGB3 DDHD1 VPS13D HAX1 GOLGB1 LCA5 GATA3 DNAH5 ARHGEF12 LRRK2 PTPRS CTNNA1 ARFGEF1 ARNT MYO1B CARS1 PLAG1 ANK2 RPN1 HCLS1 PCDHGA8 ZFHX4 PCDHA1 USP9X HERC1 STK35 TSHR OR5H6 BCL10 ETV1 HOXC13 SMARCE1 SF3B1 IGFBP1 ELK4 UNC13C LRRC37A3 GMPS CCSER1 HLA-B FBXW7 TENM2 TASOR MYCN GJA10 FREM2 BCL9 LAMA1 HUS1 STAT1 EP300 ADAMTSL4 PIK3CG SUFU CEBPA UGT2B15 PCDHB3 BTG1 CDX2 WAS ERICH6B TAAR5 APC TMEM151B CPSF1 DYSF ZNF707 SETD2 GLI3 POTEB SPECC1 BLM SHANK1 GRIN3B SCN9A CEP43 XIRP2 H2BC1 FGFR2 PBRM1 GNAS TUBA3C NEFH NUP214 PRKAR1A FAT4 CYP4F22 PCDHA10 ARHGAP20 FOXD4L4 NCOA3 IKZF1 PCM1 OR6K2 HRNR PAPPA CDK17 TET2 KLF4 CACNA1H ADGRV1 ADAMTSL3 CRTC1 FLT3 GNA11 ABL1 GPHN ING1 ATM NFKB2 SRC ATP6V0D2 JUN MLLT1 NAV2 KEAP1 OR5H2 CBLB ARHGAP35 LRP1B PCDHB7 MCCC1 AKAP6 C6orf15 SSX4 CNTNAP4 FOXL2 RIF1 SLC19A1 STAB2 CBFA2T3 TRA MLLT6 FCGR2B PCDHA7 BICRA CHD7 FERD3L PCDHGA5 KCTD1 TEX47 RAF1 ITPR3 BCL11A TMEM94 IGK ATF1 PRF1 SPTAN1 CSMD3 HMGA2 KTN1 THSD7B ERBB4 MAP2K4 PPM1E TPR LONRF1 FSIP2 TRIP11 EXT1 PCDHA9 WDFY4 HSPG2 MROH1 SCN5A RP1L1 AKAP9 GPR78 DKK2 MUSK UBE2NL DEFB135 DNAH14 CHRDL1 TTC28 PTK7 SPEG GML FAT1 HACD1 KLF6 CHD5 OR5K3 FOXO1 PPP2R1A TMEM132D FAM171B ZRSR2 KDM5A SYNE1 MSH6 C10orf71 ZNF469 JAZF1 MTM1 FCRL4 MUC5AC OR6B3 NCOA1 MYD88 PTEN FBXO15 HERC2 PCDHA11 TET1 MUTYH ACSL6 VEZF1 IQGAP1 NOTCH3 MEN1 CREB3L2 TENM4 MXRA5 KIAA0232 SACS EIF4A2 ALDH2 HOXD11 MSN PLXNA1 BCOR PABIR1 RPL5 LYST LMO2 CHEK2 MUC4 KNL1 CSF1R IGF2R H3C3 EPHA6 CDK4 LMO7 PBX1 VHL CCND3 CAMTA1 LAMA5 MYH11 HAGH CELSR2 MLH3 ANKLE1 SCN1A STRC DNMT1 OR6N1 AP2A2 BRIP1 AR CNBP AUTS2 SYK GOLGA5 GABRB3 CCDC160 KAT6A FIRRM PLXNB2 DDX6 ASPM CD274 UBR5 TBX3 CLTCL1 DNAH9 ITGAL ABCA7 ARHGAP45 ZNF831 RANBP17 KIF1A H3C2 DNHD1 BIRC6 TNFAIP6 HLF UTRN MAP1B TLX1 PCDHA3 VWF MYH9 KDR MTUS2 CDK6 SS18L1 TG RNF213 LCK PSD SMO ZNF814 APOB ADAMTS13 TERT GRIK2 SBDS IGL CELSR1 FAS EML4 WDCP FBN2 TCF3 TNR ADGRG4 H2BC5 LENG8 TNRC18 ERG LRRIQ1 YTHDC2 CREB1 DMXL2 COL5A1 TFPT PRKDC ZNFX1 TOP1 MUC1 RYR3 KIAA1549 COL11A1 NDRG1 KIF3A CCNE1 H3-5 CFAP61 OR52A5 CLP1 COL27A1 PLXND1 OTOF ROR1 PSIP1 CDH10 VEGFA MET CNOT3 ECPAS UMOD FBXO11 RMI2 DYNC1H1 COL1A1 SPTA1 AHNAK MYO15A PTGES3 APRT PDE8B MS4A5 PCDHGB7 ELF3 MTOR CLIP2 RPL22 ELF4 ST7L DOCK3 FZD3 ZNF717 ZBTB16 PEG3 HNRNPA2B1 MYO18B BRINP3 PIK3CA MYH2 PTPN12 ATP8B4 NIN POU5F1 COL18A1 HBE1 HOXA13 MDM4 OR5B17 JAK3 STAB1 IL21R COL6A3 UBE2O DNAH2 SLC8A1 CDK12 SDHD USP6 PCDHA13 PCDHA5 THRAP3 RB1 TEX15 SCN10A TCERG1 MYO3A BUB1B PCDH15 FANCD2 FLNB BIRC3 MYH4 ASXL1 TRD RPL10 ETV4 NIPBL CBLC TMEM132E GRIN2A TAF1C COL6A6 FBXW11 PLXNA3 FBN3 GAS7 ITK COL4A5 DAXX HCN4 AFF2 CCDC144A HRAS NAALAD2 NPAP1 OR8K1 SLIT3 FAT3 ZNF521 SPP1 MYH1 ZNF804B CDH2 KRT4 MYB DIDO1 PTCH1 TCF7L2 USH2A CNTNAP2 EPPK1 BCL9L SSX2 KDM6A ZC3H13 PDGFRA WIF1 GRIK3 ADAMTS18 PCDHGB2 H3-3A MAGI2 OPRD1 GLDC COL9A3 PAX7 NAV3 OR5B12 LRP1 RUNX1 KCNMA1 COL12A1 FBN1 ASH1L NR4A3 MAF ANKHD1-EIF4EBP3 PANX2 KRT1 TM9SF1 LRRC7 RYR2 ABTB3 EZH2 ABCA12 FGFR1 OR2T8 FOXP1 PTPRT LYL1 DCLK1 IGH NUMA1 MUC5B HMGA1 MRTFA NUTM2A SIDT2 KNDC1 PEG10 ATR SUZ12 SPTBN5 POLR3B IL2 SLC9A9 ADAMTS12 NF1 TAF15 UNC79 EXT2 AKT1 SLC2A7 TAF4 FRAS1 PCDHGA10 WRN FSTL3 F8 ARID2 CREB3L1 ZFYVE26 PAX5 OR4A5 ADAMTS2 LOXHD1 CHD6 CANT1 TOP2A LRCH2 DEFB112 MLH1 AFDN NRXN3 OR10Z1 RABEP1 NKX2-1 VIT OR51I2 EVC2 CRLF2 PICALM FMN2 PITPNM3 FANCG PCDH17 KIF17 DOCK2 DST GNA14 MYCL THBS2 KRTAP5-5 PML KIF26B CTNNA2 SETD1A TWF1 OR13C9 PHOX2B CHAT SALL3 DNM1 TPO PLEC COX6C LIFR DCC MYC SFPQ TSHZ2 ASTN1 STK11 CHIC2 TMPRSS2 PCDHB13 RBM15 IRF2BPL ERCC5 DENND4B IL7R CDHR2 STK11IP SERPINA4 PRAMEF11 ESPNL GPC6 LRRC14 ACOT4 GPC3 TBL1XR1 FLNC GRM5 IL13RA1 GABRA1 KCNJ5 ELN PCDHGA7 DGKB PTPRZ1 PROKR1 PKD1L2 GATA2 OTOL1 CDC73 FNBP1 HCN1 HSP90AB1 CBL PALB2 ACACB TMEM185A ATN1 SRGAP3 EZR CDH18 SDK1 LATS2 SS18 DEK TMEM259 LRRC30 CCDC88A YWHAE BSN SLC45A3 ADAM29 TCF7 BAX TRIM37 SSX1 FLI1 TNXB PKHD1 TFE3 OR8B4 RNF43 LRP2 FEV OR2M2 FANCF SRCAP SEZ6L XPO1 CLDN17 GALNT17 TGFA DKK4 PLEKHG4B SIN3A CDC27 JUP TCL1A MAGEL2 ZMYM2 KCNB2 ELL PCDHGC4 CD79B ECT2L KRTAP6-2 GABRB2 NHSL2 CPEB2 DDIT3 GOPC SLCO6A1 CREBBP OR2L13 EPHA3 EIF3A NOTCH1 MAP2K2 CD79A MIA3 PFN2 KMT2C KLHL22 KDSR CNKSR2 SNX29 OR2T6 SALL1 LCP1 RUNX1T1 FUBP1 BMPR1A NTRK1 CDH12 IRF2BP1 MED12L OBSL1 PCDHB9 SOCS1 NSD1 FH RADIL XPA ANK1 PCDHGA11 SCN7A VTI1A OLIG2 SRRM1 PHF2 EPHA5 EIF2B5 HOXA11 PRDM9 ADAD2 LRIG3 TRIM7 MAPK8IP3 RARA JARID2 MTCP1 NEB CIITA RIN3 TBP CBFB FMR1NB KALRN MDGA2 TRIO NOTCH2 CRMP1 RYR1 TNFRSF14 PRKAA2 FAM209B TP53 BLTP1 COL1A2 RHOH ASTN2 TRPM4 OR6C76 BAP1 HBG2 DNAH3 PRDM16 LCMT2 CMYA5 ATP10A GGT1 RTN4 DEFB116 CLTC INHBA OR7C1 BRCA2 ADGRB3 KRTAP19-6 OR52N1 OR51V1 MEFV CDH1 PAN3 ZNF804A RIMS1 DSPP LRBA WDFY3 KCNH7 MLLT3 HERPUD1 SDC4 CFAP141 TRIOBP NFE2L2 ZIM3 FLRT2 RPS9 SMC3 PCDHB2 AHCTF1 FANCC TMPRSS13 SORCS1 RELN MSH2 NFIB DSCAM USP33 MAP2K1 PHLPP1 MBD3L1 RBM10 TPM4 NCOR1 FOXO3 ACAN PLCH1 OR52E6 GNAQ GPS2 GATA1 CCDC170 MAP2 TRPM3 MAML2 SET OR10G4 KRTAP19-5 MACF1 GSX2 COL14A1 TCHH TECTA CHD4 PDGFRB PCDHB10 GRIN2D TRPS1 CNNM3 KATNIP MDM2 FNDC1 HOXA9 MGAM GRIA4 NSD2 PCBP1 ADCY2 MYH3 CCND2 PXDNL CIC TMPRSS11A LHFPL6 TGFBR1 LTBP4 TFG BCL2 PCDHGA9 ERICH3 SPOP BCR PERM1 PCDHGB3 TFRC GABRA6 HUWE1 SACK1H ERCC3 NID1 KRAS ANK3 DISP3 TSC1 SOX17 GATA6 RASSF1 CASKIN1 AXIN1 RP1 FIP1L1 CENPF OR8J1 TRRAP CNTNAP5 PKHD1L1 BRD3 ERC1 DSEL NPHP3 CSDE1 HIVEP3 CTSG JAK2 NOBOX PTPRM CACNA1A TRB PLSCR5 BRD4 MRGPRD NLRP3 USP29 ACKR3 KCNN3 CSMD1 CTNNB1 SEC23IP DCHS2 ZBED8L PCDHGB6 POT1 TEK CRYBA4 CDH23 TPSG1 FOXA1 CPLANE1 TNFRSF10C ANKRD12 OR52H1 TSC2 OR2T33 SDHB NF2 SNX18 WNK2 EPHB1 CARD11 ADRM1 XPC MLLT11 PCDHA8 EGFR CHN1 AHNAK2 ERCC2 DICER1 IRF4 NYAP2 ABCA13 MAP7 ANP32D IDH1 NACA STAG2 NFASC KMT2A PTGS2 PRRX1 MKI67 PIM1 SPTB SYT16 SYN1 DNAH11 DDB2 NCOR2 PATZ1 CSMD2 PCDHAC1 SVIL PCDHGA6 TNC KAT6B DNAH10 PCDHGA3 CYP21A2 OR4C46 H1-2 PCDHGB4 MUC17 CCDC6 NOTCH4 SLCO1B1 PCDHGA1 SDHC ZFPM1 TTN HECTD1 MUC16 FLT1 FRY NEK11 VMO1 PAX3 OR10S1 SETBP1 MYCBP2 ZNF292 PKDREJ INSL6 CDH11 PCDH9 RASGRF2 MAPK8IP1 PPP1R3A TRAF7 PDGFB MAX OR2M5 IRAG1 FOXA2 DMD AFF4 POLE TAL2 PDE4DIP ZNF560 MN1 CTNNA3 LMO1 ZNF462 EPHA7 PCDH10 FANCE WWC3 PDHA2 OR8H1 AJUBA DSC1 AMER1 HGF OR5W2 OR51I1 UBE4B WDR87 OR6N2 FGFR3 MSLN VPS13A MCC ETV6 HIP1 SEZ6L2 SAP30 NBEA MAP1S SOX9 NCOA4 SMARCA4 OR2W3 CUL1 OR10A7 SLC34A2 TLX3 FLCN NUP98 ALMS1 OR13C3 ETV5 PCDHGC3 LPA HOXC11 BRCA1 MAP3K4 CRTC3 KCNA10 MPL ACVR2A ADGRA3 EP400 NRAS FBXO40 CHD3 ZNF479 CDKN1B KLK2 FOXO4 PCSK7 EBF1 TPM3 NFE2L3 PAX8 ZNF99 STAT3 NME8 ERCC4 CDH9 CUBN NSD3 PIEZO2 RESF1 ZNF384 FLG ACACA LAMA2 OR5D18 OR6K3 DNM2 LAMA3 ZDBF2 ZSCAN1 PCDHGB1 POLQ OR51A7 SH3GL1 NPM1 AKT2 WT1 ATRX LRRK1 FN1 NRG1 PCNT CRYBB1 PCDHB12 LPP PTPRD LRTM3 RAC1 LIG1 PRDM1 NUTM1 EGR3 PHIP SMAD4 BCL3 HEY1 HNF1A MON2 ACSL3 TRIM24 TMEM131 CHSY3 ROBO1 SZT2 PREX2 MEGF8 EWSR1 BABAM1 PCDHA12 MYO16 FOXN1 CLIC6 NRXN2 NMS U2AF1 PDZD2 GRM7 DCHS1 RHEB SPANXC CTNND2 CDAN1 KIF26A OMD PMS1 PLXNB3 TOPORS TGFBR2 BRAF TNS1 SKIC3 SYCP2L ROBO2 BCL6 OR51G2 SRSF2 CDKN2A ZNF536 RET ITPR1 ZFHX3 PAPPA2 PTPRQ ZNF331 MAFB IRF5 SOX2 ARID1A RECQL4 MSI2 ABCA1 CTCF MYH7 RAD51B PAFAH1B2 PPARG CHD1 MGA EDNRB NCAPH2 NCOA2 ATIC TSPEAR JAK1 PCDHA6 LASP1 ROS1 NLGN2 MLLT10 ACVR1B FLG2 C10orf90 CDH8 MLF1 UGT1A9 SDHAF2 PIK3R1 TFEB ABL2 NONO ASPSCR1 EVPL CFAP46 OR4A15 DLC1 PRIM2 DNAH8 DEFB113 ACTBL2 CNOT1 PRG4 PDGFRL NRXN1 KIT SLC12A2 MED12 MITF KCNK18 PCDHA4 TNFRSF17 BCL7A PLIN4 COL7A1 ADAMTS3 RAD21 PCDHA2 RNF145 ARAP3 ZSCAN25 USP34 DNAH1 NTRK3 ERBB2 MARK4 FAM124B MNX1 UGT2B10 PCDHGA12 IL6ST ZNF354C TRIM27 KRTAP4-5 KIF2B CPAMD8 CXCR5 NEXMIF MMP26 LAMB4 ARHGAP26 NCKIPSD RALGDS ALK TAF1L PTPN11 CPXCR1 MALT1 EYS EPHA2 AFF3 FAT2 CD163L1 GOLGA4 SPHKAP MAPKBP1 ZNF208 HOOK2 TCEA1 IDH2 COL22A1 CDKN1A CASP8 TNFAIP3 DNAH7 SCN3A TEKTL1 HOOK3 CASZ1 CD74 OR2L3 TENT5C HPSE2 KAT2B VCAN DDX10 COL3A1 H4C9 LAMC3 KIF5B CDKN2C PKD2 KIF13B DNAH17 UBR4 AGAP2 AXIN2 TRIM33 PRCC
Column: oncotarget-09-9043-s006.xlsx-Combined_gene_list-Unnamed_22; oncotarget-09-9043-s006.xlsx-CBS_gene_list_full-X
Caption: selected a panel of gene candidates based on literature reviews and publicly available databases (**Supplementary Table 3**)

Genes (5): NR1H4 TP53 MPO BRAF CYP2C8
Column: oncotarget-09-9043.nxml--Gene
Caption: Similarly, a PFS analysis was carried out for CC and RC patients separately (Table **8**)  Intervals with non-zero coefficients in Cox-regression on colon cancer and rectal cancer patients, respectivelyLocationStageGeneBRAFCYP2C8MPONR1H4TP53APC

Genes (6): CYP2C8 BRAF APC MPO NR1H4 TP53
Column: oncotarget-09-9043.nxml--Unnamed_0

Paper: PMC5823670
